Paper: PMC4292903
Source: Rummagene, which extracts columns of genes from supplementary tables. Genes are given as human symbols even where the study used another organism, and not in the table's order.

Column: v1.xml-Table_1-Gene_Symbol_Development
Genes (11): ARNT, BCL2, CYP2D6, ITGB1, LEPR, LRP12, MYC, PON1, RRAD, TP53, TRAP1
